Paper: PMC7618132
Source: Rummagene, which extracts columns of genes from supplementary tables. Genes are given as human symbols even where the study used another organism, and not in the table's order.

Column: v1.xml-Table_1-Protein_kinases_and_regulators
Genes (16): MAPK8 TNK2 EPHA1 LYN GAREM1 PTK2 PIK3AP1 MAPK13 PEAK1 ZAP70 MAPK1 FGR EGFR TAOK1 PRP4K PIK3R1

Column: v1.xml-Table_1-Membrane_ruffles
Genes (20): SHANK3 STAM ARHGDIA HCLS1 RAB10 SH2B1 CRK PRDX1 GPSM1 PLCG1 ARHGEF6 TBC1D9B GAB1 PTPRC PTPN11 SHC1 VAV1 GAB2 CRKL SLAMF6

Column: v1.xml-Table_1-Unnamed_6
Genes (18): EIF2B5 BPGM EPB41L2 EVL DLG2 RPSA WDR6 PABPC1 DBI WDR1 SDCBP ACTB CBR1 TNS2 DLG3 PGM1 LMO7 PGAM2

Column: v1.xml-Table_1-Unnamed_9
Genes (15): CALU RUFY1 HNRNPUL1 CALM1 PTBP1 GSTP1 USP14 ERH FGD5 TJP2 EHD4 TRAPPC9 CPNE8 FRMD4B CLASP2
